Paper: PMC10314120
Source: Rummagene, which extracts columns of genes from supplementary tables. Genes are given as human symbols even where the study used another organism, and not in the table's order.

Column: mmc3.xlsx-Table_S2-Unnamed_10
Caption: localization and low normal tissue expression in an adult consensus gene dataset (Figure 1D; **Table S2**)  Table S2. Cell surface and normal tissue characterization of abundantly and stably expressed cell surface proteins (n = 80) using https://www.proteinatlas.org, related to Figure 1
Genes (34): CACNA2D1 CD58 CDH13 COL1A1 FAM234B FN1 HS6ST2 ITGA6 ITGA9 ITGAM M6PR MYPOP PLXNC1 POGLUT1 PRNP RAET1G RITA1 SEMA4C SERPIND1 SERPINH1 SERPINI1 SEZ6L2 SLC39A6 SLC44A5 SLC4A7 SLC7A1 SPARC TENM3 THBS3 TMEM132A TSPAN3 TSPAN9 VCAN VTN
